Paper: PMC11631566
Gene lists read by software from the paper's tables and supplementary files (Rummagene). Names were converted to human gene symbols, whatever the organism studied; row order is not kept.

Column: CTM2-14-e70125-s002.pdf-0-Gene_Symbol
Genes (25): AP3B2, AREG, BTBD19, C6orf58, CARMIL1, CCL24, DCDC1, DEPDC4, EDA, FANCF, GTF3C4, IFNA21, INHBE, KLRG1, MLANA, PRAMEF20, RAG1, RASGEF1C, RUMY3, SLC25A30, STC1, TDRD15, TMPRSS11D, ZNF30, ZWILCH

Column: CTM2-14-e70125-s002.pdf-1-Gene_Symbol
Genes (22): ASB16, BORCS6, C6orf120, GAGE10, GORAB, GPATCH3, KCNK3, LRRC66, MEGF6, MLKL, MRAP2, MRM2, NEU4, PABPC1L2B, PDCD7, PDE6G, SLC38A5, SMKR1, SOX4, TADA1, TADA2B, TMEM278

Column: CTM2-14-e70125-s002.pdf-2-Gene_Symbol
Genes (19): ATG4A, CCDC87, CD180, CHRNA3, DCDC1, ELF1, FBXO5, GKN1, KERA, MFAP5, OR8H3, PROS1, PXMP4, SLC13A1, SLC9A4, SLCO1A2, TSHB, UBLCP1, ZNF705G

Column: CTM2-14-e70125-s002.pdf-3-SKAP2
Genes (34): ACOT12, ANO3, ASIC5, CC2D2B, CDH13, CGRRF1, CHST15, CLXN, CPNE4, CSN1S1, DEFB126, DUSP19, EPB41L5, FKTN, GNPNAT1, GPR15, KCND2, KLRB1, OR2L13, OR4L1, OR52H1, OR5F1, SFR1, SLC25A46, SNX16, SV2C, TEC, TEX10, TMEM35A, TOR1AIP1, TRIM49B, TTC5, USP17L10, ZNF404

Column: CTM2-14-e70125-s002.pdf-4-OVGP1
Genes (9): C4orf33, CCDC174, DCHS2, DHX35, GNPAT, NEK10, PAQR5, SLC10A5, ZDHHC5

Column: CTM2-14-e70125-s002.pdf-5-Gene_Symbol
Genes (35): A3GALT2, ABT1, ASMTL, ATP4B, BRAT1, C11orf86, CIMIP2C, COQ8B, CRYBB1, CRYBB3, CST6, FOXP3, GARIN5B, GEMIN6, IKBKG, IL9R, KISS1R, KRT14, LDHD, LMNA, LRRC75A, MELTF, MLYCD, MPP3, PAFAH2, PAX2, PRSS35, RNF126, SEMA3G, SIGIRR, SLC15A3, ZBTB12, ZNF326, ZNF558, ZSCAN31

Column: CTM2-14-e70125-s002.pdf-6-KLHL33
Genes (26): AIF1L, C16orf90, CABP5, CALML5, GCAT, GPR142, GRAPL, HOXB5, IGF2, KANK3, MMP9, NEIL2, NGB, OCEL1, PITX3, PLP2, PREX1, PTX4, SLC16A5, SLC2A1, TBR1, TMT1B, TNNI1, TUBA3E, XCR1, ZNF786
